Paper: PMC12234313
Source: Rummagene, which extracts columns of genes from supplementary tables. Genes are given as human symbols even where the study used another organism, and not in the table's order.

Column: fendo-16-1592683.nxml-Table_4-Mechanism_Protein
Genes (5): LIPE, FABP4, PNPLA2, LPL, CD36
